Source: Rummagene, which extracts columns of genes from supplementary tables. Genes are given as human symbols even where the study used another organism, and not in the table's order.

Genes (6): BDNF, FGF1, FGF2, FGF21, NGF, NTF3
Column: 41401_2019_Article_338.nxml--Name
Caption: (therapeutic GFs with peripheral nerve regeneration capabilities in rodent models are shown in Table **3**)  Therapeutic potential of GFs for peripheral nerve regenerationNGFFGF1FGF2FGF21NT-3BDNFPDGF

Paper: PMC7608263
